Gene lists read by software from the paper's tables and supplementary files (Rummagene). Names were converted to human gene symbols, whatever the organism studied; row order is not kept.

Genes (18): CST3, SELENOP, PLXDC2, TMSB4X, C7, FN1, CALR, TPM4, ALDOA, PROS1, LRG1, CD5L, VCAM1, CNDP1, PGLYRP2, B2M, LYZ, CFP
Column: mmc1.pdf-36-Gene_name

Genes (26): PIP4K2C, CNDP1, C1QC, B2M, CPT2, CD5L, TMSB4X, CALR, CST3, GP1BA, C7, PROS1, C1QB, ICAM2, ALDOA, PLXDC2, LYZ, SELENOP, TPM4, LRG1, FN1, VCAM1, IGFBP2, PGLYRP2, FCGR3A, CFP
Column: mmc1.pdf-36-Gene_name_1

Genes (29): PRG2, C4BPB, OLFM1, TLN1, PPBP, PFN1, APOA2, PCYOX1, QSOX1, F5, GP5, ICAM1, PROZ, C4BPA, MMRN1, CALM2, VCL, COL18A1, LDHA, SERPINA7, F9, SERPINA10, A1BG, ACTG2, C2, ITIH3, THBS1, F2, CD163
Column: mmc1.pdf-45-RAP1B

Genes (28): C7, F9, CALR, PLXDC2, CFP, SERPINA7, TPM4, LYZ, GP1BA, PGLYRP2, ALDOA, PROS1, FN1, C1QB, TMSB4X, FCGR3A, B2M, VCAM1, PVR, CNDP1, CD163, LRG1, A1BG, CST3, C1QC, OLFM1, SELENOP, CD5L
Column: mmc1.pdf-46-Gene_name

Genes (31): LDHA, PRG2, IGFBP2, RAP1B, ITIH3, CALM2, SAA2-SAA4, CPT2, C4BPA, PCYOX1, IGF2, CNNM2, IGFBP4, PLG, SERPINA1, QSOX1, ICAM1, COL18A1, PROC, MGP, F2, CFL1, ICAM2, VCL, LGALS3BP, C4BPB, PROZ, F10, ACTG2, APOA2, C2
Column: mmc1.pdf-47-SERPINA10

Genes (14): IGFBP3, APOA4, MCAM, SDC2, LILRA3, F5, C1QA, DCD, SERPIND1, APOC3, SERPINA3, IGFBP6, HP, MMRN1
Column: mmc1.pdf-48-APOL1

Genes (12): A1BG, F13A1, F11, PF4, F9, CST3, IGFBP3, CD163, C7, PGBD2, F10, APCS
Column: mmc1.pdf-49-GENE

Genes (8): THBS1, PROS1, SERPINA10, VCAM1, VWF, PROC, SERPINA7, SERPINA1
Column: mmc1.pdf-50-PPBP

Genes (6): PFN1, PROZ, LBP, SH3BGRL3, THBS1, CST3
Column: mmc1.pdf-51-GENE

Paper: PMC12550333
